Paper: PMC9085481
Source: Rummagene, which extracts columns of genes from supplementary tables. Genes are given as human symbols even where the study used another organism, and not in the table's order.

Column: Table_2.XLSX-Φύλλο1-Gene_name
Caption: common (MAF ≥ 0.05) SNPs that were robustly associated with the 12 micronutrient concentrations (**Supplementary Table 2**)  Click here for additional data file
Genes (239): SELENBP1 ZMIZ1 SRPK2 ASH1L SLC25A37 ZFHX3 CA1 OSGIN1 PRRG2 TCN1 HPN XPO7 MEF2A HSD17B11 CASKIN2 USP40 HFE ESRRG SLC39A8 FOLR3 ASTL RREB1 ZNF680 ECE1 TAF1B LRPAP1 DGKH NOTCH4 SMIM1 BCL2L14 ADH1B HCLS1 CBS POU2F3 SBSN KCNJ1 PRKAG2 MTX1 MECOM ZFPM1 CACNA2D2 COBLL1 PRUNE1 MED23 SDR42E1 RORA HGFAC PADI1 FCHO2 FBXL20 CRPPA HHEX BCAS3 C10orf71 HAPLN4 KCNH2 DNMT3A ZAP70 CSTA NBPF3 THEM6 CCNE1 GNAQ ATP2A2 TMPRSS6 MEIKIN RPUSD4 ZCCHC2 PDE7B TC2N SH2D2A PARP15 L3MBTL3 ABCA1 RALB NAT2 ASAP3 RNF215 JMJD1C SLC35F5 PHTF2 PRKG1 ITPKB PPCDC RBPJ DMGDH SULT2A1 SERPINA5 SECISBP2L ARHGEF3 PDE3B GNG12 GIGYF2 CHD8 SHMT2 STIM2 CPS1 COG5 VKORC1L1 PIP5K1A STXBP5L BCL9L JADE2 DGKD CYP2R1 COPZ1 SMIM29 KAT7 TBCCD1 SLC30A10 PITPNM2 AHSG FHIP2B CD44 CRIP1 ICE2 CPT1A CUBN BHMT JMY CHMP1A PLCE1 EPHA1 FARP2 TMEM176B CYP24A1 LMX1B PLA2G3 SEC23A DOCK7 PCNX4 GC ALPL TRPM6 MMUT CMIP GNA11 FBXO40 NRIP1 AOPEP ZFPM2 MTCH2 EHBP1L1 HPR SERPINA2 ABCD4 RAI1 MTHFR GATA3 NPAS2 NBDY FUT6 NKAIN3 CLYBL AGER MAT1A PPA2 NAP1L4 CASR CD86 PDE8B IP6K3 SLC13A5 FGFR1 PSMA1 DOK7 CD109 TCN2 FUT2 RETREG3 UBASH3B A4GALT RAB38 GPANK1 SPPL2A CCND2 KIRREL3 CADM2 VWA8 TBC1D2B GALNT2 SLCO1B1 FERRY3 FRK PYROXD2 CARS1 SHROOM3 RBM47 GFPT1 APOLD1 ZNF346 CNNM4 CYP19A1 MUC1 ZFYVE21 GUSB HAL GOLGB1 PAQR5 SIGLEC5 MFSD6 CETP MACF1 PDILT WDR81 RER1 PAX8 MSRA SPTBN1 FCGRT UBR1 KANSL2 CDK6 MAP1A GCKR EHF CELSR2 MAP2K6 NLRX1 ARFGAP2 DEMA1 HIP1R SERPINA1 MSI2 FBXL19 SMG6 RNF217 ABO NPHS1 SGK1 OSBPL9 MMAA GRID1 SV2A PPARG SYNE2 RGS14 TM6SF2 TLE6
